Source: Rummagene, which extracts columns of genes from supplementary tables. Genes are given as human symbols even where the study used another organism, and not in the table's order.

Genes (6): ARHGAP9, ATP1A1, CAPN1, SOCS3, UBAP2L, YWHAZ
Column: 41467_2024_50612_MOESM1_ESM.pdf-267-Gene

Paper: PMC11316085
